Paper: PMC7358306
Gene lists read by software from the paper's tables and supplementary files (Rummagene). Names were converted to human gene symbols, whatever the organism studied; row order is not kept.

Column: Table_1.XLSX-supplementary_table1-Unnamed_0
Caption: conditioned medium (Figure 1D). The absolute value of cytokines and chemokines were shown in **Supplementary Table 1**  The absolute value of cytokines and chemokines in the supernatant  Click here for additional data file
Genes (34): CXCL6, PDGFB, CCL11, CXCL12, CCL3, CCL2, CCL13, CXCL1, CCL4, CCL26, CCL24, CCL22, CCL27, CCL20, CCL21, CCL25, CCL5, CXCL10, CCL15, CXCL9, CXCL13, CX3CL1, CCL19, CCL1, CCL8, VEGFA, CCL17, CCL7, CCL23, MIF, CXCL2, CXCL5, CXCL16, CXCL11
